Source: Rummagene, which extracts columns of genes from supplementary tables. Genes are given as human symbols even where the study used another organism, and not in the table's order.

Genes (14): PSMD1, RPS25, RPS5, RPS26, RPS18, RPS13, RPS15, RPS23, RPS16, RPS24, RPS20, RPS21, RPS19, RPS17
Column: 12870_2025_Article_6627.nxml-Table_3-Number

Paper: PMC12057129
